Gene lists read by software from the paper's tables and supplementary files (Rummagene). Names were converted to human gene symbols, whatever the organism studied; row order is not kept.

Genes (9): CD4, SELL, CD69, IL2, IL7R, KIT, CD8A, CD44, CD19
Column: v1.xml-Table_1-Name

Paper: PMC6629431
